Paper: PMC7189862
Gene lists read by software from the paper's tables and supplementary files (Rummagene). Names were converted to human gene symbols, whatever the organism studied; row order is not kept.

Column: mmc2.xlsx-SARS-CoV-2_crRNA_sequences-Unnamed_4
Caption: SARS-CoV-2 reporters (magenta and purple). Bottom: percentage of conservation between aligned viral genomes. See **Table S2**  Table S2. All Sequences Used in the Study, Related to Figures 2B, 3, and 4Included are sequences of 40 crRNAs targeting SARS-CoV-2, 48 crRNAs targeting H1N1 IAV, non-targeting crRNAs, and sequences of synthesized SARS-CoV-2 fragments
Genes (6): BAG6 C6orf47 CLIC1 GPANK1 MSH5 PRB3
